Source: Rummagene, which extracts columns of genes from supplementary tables. Genes are given as human symbols even where the study used another organism, and not in the table's order.

Genes (8): KLRG1, CD69, CRLF2, PTGDR2, ICOS, TNFRSF8, GATA3, TNFRSF1B
Column: v1.xml-TABLE_2-Marker

Paper: PMC13282975
